Paper: PMC8285469 (part 1 of 2)
Source: Rummagene, which extracts columns of genes from supplementary tables. Genes are given as human symbols even where the study used another organism, and not in the table's order.

Column: 41389_2021_338_MOESM2_ESM.xlsx-Total_data-Ensemble_id
Caption: the parental cell lines and the Sorafenib-resistant cell lines (Suppl. Fig. 1d; Suppl. Table **I**)  Supplementary Table I
Genes (1913): A4GALT, AARS1, ABCA7, ABCB10, ABCB5, ABCC3, ABCC5, ABCC8, ABCD3, ABCD4, ABHD10, ABHD17B, ABHD4, ABLIM1, ABR, ABRACL, ABTB2, ACAA1, ACADL, ACBD4, ACE2, ACOX3, ACRBP, ACSL3, ACSL4, ACSL5, ACSS2, ACTBL2, ACTR8, ACVR2B, ADAM18, ADAMTS12, ADAMTS19, ADAMTS7, ADAMTSL2, ADAMTSL5, ADCY10, ADCY3, ADGRB2, ADGRF4, ADGRG1, ADGRL3, ADM2, ADORA2B, ADRA2C, ADTRP, AFAP1, AFAP1L1, AFP, AGBL2, AGFG2, AGR2, AGTRAP, AHCTF1, AHNAK2, AHSG, AIFM1, AIG1, AK5, AKAP12, AKNA, AKR1C1, AKR1C2, AKR1D1, AKR7A3, AKR7L, ALAS1, ALDH1L2, ALDH3A2, ALDH3B1, ALDH8A1, ALKAL2, ALKBH2, ALPK1, ALX3, AMER1, AMHR2, AMIGO2, AMZ1, ANAPC16, ANGPTL3, ANGPTL4, ANKDD1A, ANKRA2, ANKRD2, ANKRD42, ANKRD44, ANKZF1, ANLN, ANOS1, ANP32E, ANTXR2, ANXA1, ANXA5, AP1G2, AP1S2, AP3S2, APBB2, APBB3, APOC3, APOH, APOL2, APOL6, APPL1, ARFGAP3, ARG1, ARHGAP11A, ARHGAP22, ARHGAP27, ARHGAP40, ARHGAP9, ARHGEF18, ARHGEF26, ARHGEF33, ARHGEF39, ARHGEF9, ARID4B, ARID5A, ARIH2, ARL3, ARMC8, ARMC9, ARSI, ART3, ARV1, ASAP3, ASB1, ASH1L, ASIC3, ASNS, ASPHD1, ASPM, ASPRV1, ASXL3, ATAD2, ATAD5, ATF4, ATF7IP2, ATL1, ATOSB, ATP1A1, ATP2A3, ATP2B2, ATP6V0D2, ATP6V1A, ATP6V1C2, ATRIP, ATXN7, AURKA, AURKB, AXIN2, AXL, B3GNT3, B4GAT1, BATF3, BBS7, BCAR3, BCAT2, BCL2, BCL9, BCLAF3, BCO2, BDH1, BDNF, BEAN1, BEST1, BEST3, BEX3, BHLHE40, BHLHE41, BIK, BIRC5, BLM, BLTP3B, BLVRB, BMERB1, BMP6, BMPR1A, BMX, BNC2, BNIP3L, BNIPL, BOLA1, BORA, BPNT1, BRSK1, BTG1, BTG2, BTN1A1, BUB1, BUB1B, BZW2, C19orf33, C1orf105, C22orf23, C2CD4A, C3, C3orf38, C3orf62, C4orf36, C5orf47, C8A, C9orf40, C9orf72, CA13, CA5B, CABLES1, CACNB3, CACNB4, CACYBP, CALCOCO1, CALCOCO2, CALCRL, CALHM2, CAMK1, CAMK2N1, CAMKK1, CAPN2, CAPN5, CAPN8, CAPRIN1, CARD19, CARMIL2, CAT, CATSPER1, CATSPERG, CAV1, CAV2, CAVIN2, CBR3, CBX1, CBX3, CBX4, CBX7, CC2D1A, CCDC102A, CCDC136, CCDC141, CCDC157, CCDC159, CCDC178, CCDC24, CCDC30, CCDC34, CCDC66, CCDC69, CCDC74A, CCDC74B, CCN3, CCN5, CCNA2, CCNB1, CCNB2, CCNF, CCNO, CCNY, CCPG1, CCSAP, CCT3, CCT6A, CD109, CD177, CD274, CD44, CD47, CD58, CD99L2, CDA, CDC20B, CDC25A, CDC25C, CDC42BPB, CDC42EP2, CDC42EP4, CDC50B, CDCA2, CDCA3, CDCA5, CDCA8, CDH12, CDH2, CDHR2, CDK1, CDK12, CDK5RAP3, CDK6, CDKL2, CDKN1A, CDKN3, CEACAM19, CEBPB, CEMIP, CENPE, CENPF, CENPI, CENPL, CENPW, CEP126, CEP15, CEP295, CEP350, CEP57, CEP63, CEP70, CEP89, CER1, CERCAM, CFAP161, CFAP20DC, CFAP263, CFAP300, CFAP36, CFAP54, CFAP70, CFAP92, CFL2, CGA, CGGBP1, CHAC1, CHCHD10, CHD1L, CHD3, CHD5, CHD9, CHDH, CHGB, CHMP2B, CHN1, CHODL, CHORDC1, CHRDL2, CHST13, CHST3, CHTOP, CIB1, CIBAR1, CIDEC, CIMIP6, CIP2A, CIRBP, CITED4, CKAP2, CKAP5, CKB, CKM, CKS1B, CKS2, CLASP2, CLCN3, CLCN4, CLDN14, CLDN4, CLDN6, CLEC18B, CLIP1, CLIP4, CLMB, CLVS2, CMBL, CMSS1, CMTM3, CMTM6, CMTM8, CMYA5, CNIH3, CNN1, CNNM4, CNOT10, CNTN3, COA6, COASY, COL12A1, COL1A1, COL26A1, COL4A2, COL4A3, COL4A4, COL5A2, COL7A1, COLGALT2, COPZ2, COTL1, COX17, COX5A, COX6C, COXFA4, COXFA4L2, COXFA4L3, CPA4, CPA5, CPAP, CPB2, CPEB4, CPLANE2, CPN1, CPN2, CPSF4L, CPT1A, CRABP1, CRACR2A, CREBL2, CRY2, CSDC2, CSE1L, CSF1, CSGALNACT2, CTBS, CTCF, CTH, CTNNA2, CTNNB1, CTNNBIP1, CTSE, CTSS, CTTNBP2NL, CTXND1, CUX2, CXCL3, CXCL5, CYBRD1, CYP1A1, CYP27C1, CYP2S1, CYTH2, DAG1, DAPK3, DAPP1, DARS2, DBF4, DBR1, DCAF1, DCAF6, DCBLD1, DCDC1, DCUN1D1, DDIAS, DDIT3, DDIT4, DDIT4L, DDR1, DDX43, DDX60L, DEFB1, DENND2A, DENND2C, DENND6A, DENND6B, DEPDC1, DEPTOR, DGKA, DGKH, DGLUCY, DHRS2, DHRS4, DHX29, DHX30, DHX9, DISC1, DKK3, DLAT, DLG3, DLGAP5, DLL3, DNA2, DNAAF1, DNAAF9, DNAH17, DNAH5, DNAH7, DNAI7, DNAJA1, DNAJB9, DNAJC1, DNAJC10, DNAJC12, DNAL1, DNM1, DOC2B, DOCK8, DOK7, DPCD, DPYSL2, DQX1, DRC10, DSG2, DSTN, DTD1, DTL, DUSP18, DUSP22, DUSP5, DUSP9, DXO, DYNC1LI1, DYNC1LI2, DYNC2H1, DYSF, E2F8, EBF4, EBPL, ECE1, ECT2, EDIL3, EEF1AKMT1, EEF2, EEIG1, EFCAB5, EGLN1, EIF1, EIF4EBP1, EIF4EBP2, ELF5, ELOVL2, ELOVL4, ELP4, ELP6, EMB, EML2, EML5, EMP1, EMP3, ENAM, ENDOD1, ENO2, ENSA, EOGT, EPHA3, EPHA7, EPHB2, EPM2AIP1, ERBB2, ERCC6L, ERN1, ESAM, ESCO2, ESPL1, ESRRG, ESYT3, ETS1, ETV1, ETV5, EXO1, EXOSC7, F13B, F2, F2RL1, FAAH2, FABP6, FADS3, FAM114A1, FAM161A, FAM161B, FAM167B, FAM20B, FAM229B, FAM241A, FAM3B, FAM43A, FAM78A, FAM89A, FANCB, FANCD2, FANCM, FBLIM1, FBLL1, FBN3, FBXO17, FBXO2, FBXO44, FBXO5, FCHO1, FDPS, FERMT1, FERMT2, FGD3, FGF1, FGF2, FH, FHAD1, FHIP1A, FHIP2B, FHL2, FHOD1, FIRRM, FLNA, FLVCR1, FLVCR2, FMO1, FNBP4, FOSL1, FOSL2, FOXC1, FOXE1, FOXM1, FOXN2, FOXS1, FRAT2, FREM1, FRMD5, FRMD6, FRMPD1, FRRS1L, FSAF1, FSIP2, FSTL3, FTCDNL1, FUT1, FUT3, FUT8, GAB2, GABARAPL1, GABRB2, GADD45A, GADD45B, GAL3ST2, GALE, GALNT10, GALNT6, GAS2L3, GATA2, GATA4, GBP1, GBP2, GBP3, GCNT3, GDAP1L1, GDF15, GDI1, GDPD3, GFM1, GFOD1, GFPT1, GGH, GGT1, GGTLC2, GHR, GINM1, GINS1, GJA1, GJC3, GLCCI1, GLDC, GLI1, GLIPR1L2, GLP2R, GLRX, GLT1D1, GMIP, GMPS, GNAZ, GNG12, GNL3, GNPAT, GOLGA6L4, GOLGA6L9, GOLGA8A, GOLM1, GON4L, GPAM, GPATCH2, GPC3, GPD1L, GPHRA, GPHRB, GPR137C, GPR157, GPR176, GPRC5A, GPRIN2, GPT2, GPX8, GRAP2, GRB10, GRHL2, GRIK2, GSN, GSTZ1, GTF2E1, GTPBP1, GTPBP2, GTSE1, GUCA1A, GUCA1B, GYG1, H1-0, H2AC11, H2AC20, H2AC21, H2AX, H2AZ2, H2BC11, H2BC12, H2BC15, H2BC18, H2BC21, H2BC4, H2BC5, H3-3A, H3-7, H3C12, H3C4, HAMP, HAPLN3, HASPIN, HAUS6, HBEGF, HCFC1R1, HDAC11, HDAC5, HDAC6, HDGF, HEATR1, HEBP1, HECW2, HEG1, HERPUD1, HES2, HES7, HEY1, HFM1, HIC2, HIGD1A, HIP1R, HJURP, HJV, HK1, HKDC1, HMGB1, HMGB2, HMGN2, HNRNPA2B1, HNRNPM, HNRNPU, HOXA11, HPX, HRC, HSD11B2, HSD17B12, HSD17B13, HSH2D, HSP90AA1, HSPA13, HSPA8, HSPH1, HTR1D, HTRA1, HYAL2, IARS2, ICA1L, ICAM5, IDS, IER2, IER3, IFFO1, IFI27L2, IFI35, IFIT1, IFIT2, IFIT3, IFIT5, IFNAR2-IL10RB, IFT46, IGDCC3, IGF2BP1, IGFBP6, IGFBP7, IGFBPL1, IGSF3, IL11, IL11RA, IL12A, IL15, IL18, IL1RAPL2, IL22RA1, IL23A, IL27RA, ILF2, IMMP1L, INCENP, INO80B, INPP4B, INPP5K, INSL4, INTS3, IP6K1, IP6K2, IPO9, IPPK, IQGAP1, IQGAP3, IRF2BPL, IRF4, IRF7, IRF8, IRX5, ISG15, ISX, ITGA10, ITGA2, ITGA3, ITGA7, ITGB6, ITPR2, ITPR3, ITPRIP, JADE2, JAK1, JAM2, JDP2, JHY, JMY, JOSD1, JRKL, JUNB, KANK3, KBTBD2, KBTBD4, KBTBD7, KBTBD8, KCNF1, KCNH2, KCNIP4, KCNK1, KCNK6, KCNMB3, KCNN4, KCNS1, KCTD16, KCTD17, KCTD3, KCTD6, KDM5B, KDSR, KHDC4, KHDRBS2, KIAA0319, KIAA1143, KIAA1671, KIF11, KIF14, KIF15, KIF17, KIF18A, KIF18B, KIF1A, KIF20A, KIF20B, KIF23, KIF26B, KIF2C, KIF3A, KIF3C, KIF4A, KIF4B, KIF6, KIFC1, KIFC2, KLC4, KLF4, KLHDC7B, KLHL17, KLHL18, KLHL29, KLHL4, KNG1, KNL1, KNSTRN, KPNA2, KPNA7, KRAS, KRT14, KRT16, KRT80, KRT81, KRT83, KRT86, KSR1, KSR2, LACTB2, LAMA4, LAMB1, LAMB3, LAMC1, LAMP3, LARP6, LARS2, LAT2, LBH, LBR, LBX2, LCK, LCN2, LDAF1, LEKR1, LEMD2, LETM2, LFNG, LGALS3, LGALS4, LGALS9, LGI1, LHFPL4, LHFPL5, LHX2, LHX9, LIF, LIMS1, LIMS3, LIN9, LINGO1, LIPA, LIPG, LIPH, LMCD1, LMF2, LMNB1, LNX2, LOC124900286, LONP1, LONRF2, LOX, LOXL2, LPAR2, LPAR5, LPCAT4, LPGAT1, LRFN1, LRIG1, LRP10, LRP11, LRP6, LRRC23, LRRC34, LRRC40, LRRC49, LRRC73, LRRC75A, LRRC75B, LRRFIP2, LRRK2, LRRN1, LRRN3, LSAMP, LSM3, LSM5, LSM6, LTB, LTBP2, LTBP4, LURAP1L, LUZP2, LY6E, LYL1, LZTR1, MAD2L1, MANF, MAP1B, MAP1LC3B, MAP2K6, MAP3K5, MAP3K6, MAP3K7CL, MAP3K8, MARCHF10, MARF1, MARS1, MAST3, MATN2, MBL2, MBNL3, MBOAT1, MCC, MCIDAS, MCM10, MDFI, MDGA2, MDH1B, MED28, MED29, MELK, MELTF, MEP1A, MERTK, METAP2, METTL13, METTL27, MEX3A, MFAP4, MFGE8, MFN2, MFSD12, MGST3, MICAL1, MICAL2, MID2, MIIP, MILR1, MIS18A, MISFA, MISP, MIX23, MKI67, MLH1, MLPH, MMP19, MMP24, MMP7, MND1, MORC4, MORN4, MOV10L1, MPC2, MPHOSPH9, MPP2, MPPE1, MRAS, MRC2, MRGPRF, MRPL11, MRPL16, MRPL3, MRPL57, MRPS14, MSLN, MSN, MSRB3, MTARC1, MTCH2, MTFR2, MTHFD1L, MTHFD2, MTMR11, MTTP, MUTYH, MVP, MYBL2, MYBPC3, MYEF2, MYH10, MYL5, MYL9, MYO1D, MYO5A, MYOF, MYOM3, N4BP3, NAA16, NAA50, NABP1, NADK2, NAGK, NAGS, NAT1, NAT10, NAT8, NAT9, NBDY, NBPF1, NBR1, NCALD, NCAPD3, NCAPG, NCAPG2, NCOA7, NCR3LG1, NDC1, NDC80, NDRG4, NDST3, NEBL, NEIL3, NEK2, NEK4, NELL2, NET1, NEU4, NEURL1, NEURL1B, NEURL3, NFE2L1, NFIC, NFKBID, NHS, NIBAN1, NIBAN2, NICN1, NID1, NIF3L1, NKAIN2, NKD1, NKTR, NKX3-2, NME4, NMI, NMNAT1, NOD1, NOL11, NOL3, NPAS3, NPC1L1, NPDC1, NPHP1, NPR1, NPY1R, NPY4R, NRBP2, NRG1, NRM, NRP2, NSL1, NTN1, NTN4, NTNG1, NTS, NUCB2, NUCKS1, NUDT1, NUDT17, NUDT7, NUDT8, NUDT9, NUF2, NUMBL, NUP133, NUP153, NUP42, NUP50, NUP98, NUPR1, NUSAP1, NXPH4, OAT, OCA2, OCEL1, ODAD4, OIP5, OLFML2A, OLFML2B, OLFML3, OPTN, ORAI2, ORC6, ORM2, OSBPL11, OSCAR, OSMR, OSR2, OTUD5, OTUD7A, OXCT1, OXSR1, OXTR, P2RX4, P3H3, P4HA3, PABPC1L, PACSIN2, PAH, PAK5, PALS2, PAPSS2, PAQR5, PAQR8, PAQR9, PARD6G, PARL, PARP1, PARP14, PARPBP, PAX6, PAX8, PAXIP1, PBK, PBRM1, PCBP4, PCED1B, PCGF5, PCK2, PCLAF, PCNX2, PCOLCE2, PCSK1N, PCSK4, PDE12, PDE3B, PDE4B, PDE6A, PDHB, PDIA2, PDK2, PDK3, PDLIM7, PDS5B, PDXK, PDZD7, PEAR1, PELI1, PFKP, PGAM2, PGM2L1, PHACTR1, PHC1, PHC2, PHETA1, PHF1, PHGDH, PHLDA3, PIERCE2, PIGC, PIGM, PIGX, PIH1D2, PIK3CD, PIK3R3, PIM1, PIMREG, PIP5K1A, PIP5KL1, PIRT, PITPNC1, PIWIL2, PJA2, PKD1, PKHD1L1, PKIB, PLA2G12B, PLA2G4C, PLAAT4, PLAC8, PLAU, PLAUR, PLB1, PLCB2, PLCD1, PLCD3, PLCXD3, PLD5, PLEKHA2, PLEKHG4, PLEKHG5, PLK1, PLK3, PLPP5, PLPP7, PLXDC2, PLXNA3, PLXNB3, PMEL, PML, PMM1, PNKP, PNMA2, PNMA3, PNN, POC1A, PODXL2, POGZ, POLA2, POLQ, POLR1F, POLR2A, POMT2, POP1, POU2F1, PPARA, PPARGC1A, PPIA, PPIAL4G, PPIH, PPM1E, PPM1N, PPP1CB, PPP1R14A, PPP1R15A, PPP1R18, PPP1R1A, PPP2R1B, PPP4R2, PPP6R3, PRC1, PRCC, PRDM8, PRDX1, PRDX6, PRICKLE2, PRKAB1, PRKAR2A, PRKX, PRNP, PROCR, PRPF3, PRPH, PRR16, PRRC2C, PRSS22, PRSS3, PRTG, PRUNE1, PSD2, PSG4, PSG5, PSMA1, PSMD6, PSME1, PSORS1C1, PSPC1, PSPN, PSRC1, PTGDR2, PTGFR, PTGR1, PTPN23, PTPRG, PTPRH, PTTG1, PXDC1, PYCR1, PYGB, QPCT, QRICH1, QSER1, QSOX1, QTRT2, RAB11FIP5, RAB19, RAB20, RAB31, RAB33B, RAB37, RAB3B, RAB4A, RABAC1, RABL3, RACGAP1, RAD51AP1, RAD54L2, RAI14, RALB, RAMP1, RAP1GAP, RAP1GAP2, RAP2B, RARB, RASA3, RASGRP1, RASGRP3, RASSF1, RBBP5, RBCK1, RBM24, RBM4, RBM4B, RBM5, RBM6, RBP4, RBP7, RC3H1, RCAN3, RDH10, REEP5, RETREG1, RETSAT, REXO5, RFC3, RFT1, RFTN2, RFX5, RFX7, RGCC, RGS14, RGS2, RGS5, RHBG, RHEBL1, RHOA, RHOC, RIDA, RILP, RIMKLA, RIN2, RING1, RIPOR3, RMI1, RND1, RNF113A, RNF145, RNF152, RNF19B, RNF215, RNF41, ROBO1, ROR1, RPA3, RPL24, RPL39L, RPP14, RPS6KA1, RPSA, RRAGD, RRAS, RRM1, RRP15, RSPH3, RSRC1, RSU1, RTN1, RUMY1, RUMY2, RUMY4, RUNX1, RYK, S100A10, S100A11, S100A2, S100A4, S100A6, S100P, SAAL1, SACK1D, SACK1G, SACM1L, SALL1, SALL2, SARS1, SAT1, SATB2, SAXO4, SCD5, SCEL, SCML1, SCML2, SCN4B, SCUBE3, SDC1, SDCBP2, SDHC, SEC14L2, SEC22C, SELENOK, SELENOS, SEMA6B, SEMA7A, SENP2, SEPTIN4, SERINC3, SERPINA10, SERPINA7, SERPINB6, SERPIND1, SERPINE1, SERPINE2, SESN2, SETD2, SETD7, SETDB2, SEZ6L2, SFMBT1, SFN, SFR1, SFT2D2, SFXN3, SGCE, SGCZ, SGIP1, SGK1, SGMS2, SGO1, SGO2, SGPL1, SH2B3, SH3BP2, SH3BP4, SH3BP5, SH3RF2, SHCBP1, SHISAL1, SHMT2, SHQ1, SIM1, SIM2, SIRT6, SIX2, SKA1, SKA2, SKA3, SKAP2, SKP2, SLC16A12, SLC16A4, SLC19A2, SLC1A1, SLC1A4, SLC1A5, SLC22A15, SLC22A25, SLC22A4, SLC22A9, SLC25A12, SLC25A15, SLC25A20, SLC25A41, SLC25A44, SLC26A2, SLC26A5, SLC29A1, SLC29A4, SLC2A1, SLC2A11, SLC30A10, SLC30A4, SLC35F2, SLC35G2, SLC38A1, SLC38A5, SLC3A1, SLC3A2, SLC41A2, SLC43A2, SLC5A11, SLC6A11, SLC6A9, SLC7A11, SLC7A5, SLC8B1, SLFN5, SLITRK6, SLK, SLMAP, SMARCA1, SMARCA2, SMARCC1, SMC2, SMC4, SMIM24, SMLR1, SMOC1, SMOX, SMPDL3B, SMURF1, SNORC, SNRK, SNRPE, SNRPF, SNTG1, SNUPN, SNX10, SNX24, SNX33, SNX4, SOAT1, SOCS3, SORL1, SOSTDC1, SOX13, SP100, SP140L, SP4, SP8, SPAG9, SPARC, SPATA12, SPATA16, SPATA20, SPATA31H1, SPATC1L, SPC24, SPC25, SPCS1, SPDEF, SPDL1, SPEG, SPINT2, SPIRE1, SPMAP2L, SPNS2, SPNS3, SPRING1, SPRTN, SPSB1, SPSB4, SPTBN1, SPTLC2, SPX, SRARP, SRC, SRD5A1, SRGAP1, SRP9, SRRM3, SS18L2, SSR2, SSUH2, ST3GAL6, ST6GALNAC1, ST6GALNAC2, ST6GALNAC3, ST6GALNAC4, STAM2, STAMBPL1, STARD3, STARD5, STC2, STEAP1, STEAP2, STIL, STING1, STIP1, STK10, STK16, STK38L, STN1, STON1-GTF2A1L, STPG1, STT3B, STX10, STX11, STX1A, STX3, STX6, STYK1, SUCLG2, SUGCT, SULT1B1, SULT1E1, SULT2A1, SUV39H2, SVIL, SYN3, SYNE1, SYNE3, SYNGAP1, SYNPO, SYNPO2, SYPL2, SYT10, SYTL1, TACC2, TADA1, TAF1A, TAF5, TAF5L, TAFA4, TAGLN, TAGLN3, TANC2, TAOK3, TAP1, TARBP1, TARDBP, TASOR, TAX1BP3, TBC1D2, TBC1D24, TBC1D2B, TBXA2R, TCAIM, TCAP, TCEANC2, TCN2, TCP11L2, TDP1, TEC, TEP1, TERT, TEX10, TEX14, TFB2M, TFCP2L1, TGFB1I1, TGFBR2, TGIF1, THAP6, THBS2, THBS3, THEM4, THOC3, THOC7, THSD1, TICRR, TIMM17A, TIMP1, TIMP2, TIMP4, TIPARP, TIPE1, TJP3, TLCD2, TLDC2, TLR5, TM4SF1, TM6SF1, TMA7, TMC7, TMC8, TMCC2, TMEM107, TMEM132B, TMEM144, TMEM154, TMEM156, TMEM158, TMEM18, TMEM183A, TMEM243, TMEM267, TMEM268, TMEM40, TMEM51, TMEM54, TMEM63B, TMEM65, TMEM87B, TMEM92, TMF1, TMOD2, TMPO, TMPRSS6, TNF, TNFRSF10B, TNFRSF10C, TNFRSF10D, TNFRSF11A, TNFRSF9, TNFSF11, TNNC1, TNNT1, TOMM20, TOMM70, TOP2A, TOP2B, TOR1AIP2, TP53BP2, TP63, TPCN1, TPD52, TPM1, TPX2, TRAF3IP2, TRAF5, TRAIP, TRAK2, TRAM1, TRHDE, TRIB3, TRIM2, TRIM24, TRIM36, TRIM38, TRIM50, TRIM7, TRIM71, TRMT10C, TRPC3, TRPC4, TRPV2, TSC22D3, TSLIG3C, TSLP, TSPAN1, TSPAN13, TSPAN14, TSPAN5, TSPO, TSPYL1, TTC22, TTC39B, TTL, TTPA, TTYH1, TUB, TUBA4B, TUBB2B, TUBE1, TUSC2, TXK, TXNRD3, TYK2, U2SURP, UBA3, UBALD1, UBAP2L, UBE2C, UBE2G1, UBE2T, UBP1, UBQLN4, UCHL5, UCN2, UFC1, UGT3A1, UMPS, UNC5B, UNKL, UPP1, UQCC5, URB2, USF1, USF3, USH1C, USP12, USP13, USP35, USP4, USP43, USP53, USP54, VDAC3, VDR, VEGFA, VGF, VILL, VLDLR, VRK1, VSIG10L, VSNL1, VWA2, VWA8, VWCE, WARS1, WASHC3, WDCP, WDR13, WDR26, WDR31, WDR48, WDR54, WDR82, WDR83, WHR1, WLS, WNT5B, WNT9B, WWTR1, XIAP, XKRX, XNDC1N, XPNPEP1, XPOT, XRCC2, XRRA1, XYLB, YARS1, YIF1B, YIPF3, YIPF5, YOD1, YY1AP1, ZBTB11, ZBTB16, ZBTB25, ZC3H11A, ZC3H11B, ZC3H11C, ZCCHC18, ZCCHC2, ZDHHC20, ZDHHC3, ZDHHC8, ZFAND1, ZFHX4, ZFP36, ZFP69B, ZG16, ZG16B, ZIC1, ZIC2, ZIC4, ZNF100, ZNF101, ZNF107, ZNF114, ZNF124, ZNF195, ZNF197, ZNF257, ZNF273, ZNF281, ZNF34, ZNF35, ZNF428, ZNF431, ZNF433, ZNF440, ZNF441, ZNF445, ZNF462, ZNF492, ZNF519, ZNF552, ZNF589, ZNF654, ZNF66, ZNF669, ZNF672, ZNF674, ZNF678, ZNF680, ZNF682, ZNF703, ZNF714, ZNF723, ZNF730, ZNF77, ZNF789, ZNF823, ZNF85, ZNF852, ZNF92, ZNF98, ZPLD1, ZSCAN26, ZXDB

Column: 41389_2021_338_MOESM2_ESM.xlsx-Total_data-symbol; 41389_2021_338_MOESM2_ESM.xlsx-Total_data-symbol_1
Caption: the parental cell lines and the Sorafenib-resistant cell lines (Suppl. Fig. 1d; Suppl. Table **I**)  Supplementary Table I
Genes (1900): A4GALT, AARS1, ABCA7, ABCB10, ABCB5, ABCC3, ABCC5, ABCC8, ABCD3, ABCD4, ABHD10, ABHD17B, ABHD4, ABLIM1, ABR, ABRACL, ABTB2, ACAA1, ACADL, ACBD4, ACE2, ACOX3, ACRBP, ACSL3, ACSL4, ACSL5, ACSS2, ACTBL2, ACTR8, ACVR2B, ADAM18, ADAMTS12, ADAMTS19, ADAMTS7, ADAMTSL2, ADAMTSL5, ADCY10, ADCY3, ADGRB2, ADGRF4, ADGRG1, ADGRL3, ADM2, ADORA2B, ADRA2C, ADTRP, AFAP1, AFAP1L1, AFP, AGBL2, AGFG2, AGR2, AGTRAP, AHCTF1, AHNAK2, AHSG, AIFM1, AIG1, AK5, AKAP12, AKNA, AKR1C1, AKR1C2, AKR1D1, AKR7A3, AKR7L, ALAS1, ALDH1L2, ALDH3A2, ALDH3B1, ALDH8A1, ALKAL2, ALKBH2, ALPK1, ALX3, AMER1, AMHR2, AMIGO2, AMZ1, ANAPC16, ANGPTL3, ANGPTL4, ANKDD1A, ANKRA2, ANKRD2, ANKRD42, ANKRD44, ANKZF1, ANLN, ANOS1, ANP32E, ANTXR2, ANXA1, ANXA5, AP1G2, AP1S2, AP3S2, APBB2, APBB3, APOC3, APOH, APOL2, APOL6, APPL1, ARFGAP3, ARG1, ARHGAP11A, ARHGAP11B, ARHGAP22, ARHGAP27, ARHGAP40, ARHGAP9, ARHGEF18, ARHGEF26, ARHGEF33, ARHGEF39, ARHGEF9, ARID4B, ARID5A, ARIH2, ARL3, ARMC8, ARMC9, ARSI, ART3, ARV1, ASAP3, ASB1, ASH1L, ASIC3, ASNS, ASPHD1, ASPM, ASPRV1, ASXL3, ATAD2, ATAD5, ATF4, ATF7IP2, ATL1, ATOSB, ATP1A1, ATP2A3, ATP2B2, ATP6V0D2, ATP6V1A, ATP6V1C2, ATRIP, ATXN7, AURKA, AURKB, AXIN2, AXL, B3GNT3, B4GAT1, BATF3, BBS7, BCAR3, BCAT2, BCL2, BCL9, BCLAF3, BCO2, BDH1, BDNF, BEAN1, BEST1, BEST3, BEX3, BHLHE40, BHLHE41, BIK, BIRC5, BLM, BLTP3B, BLVRB, BMERB1, BMP6, BMPR1A, BMX, BNC2, BNIP3L, BNIPL, BOLA1, BORA, BPNT1, BRSK1, BTG1, BTG2, BTN1A1, BUB1, BUB1B, BZW2, C19orf33, C1orf105, C22orf23, C2CD4A, C2orf81, C3, C3orf38, C3orf62, C4orf36, C5orf47, C8A, C9orf40, C9orf72, CA13, CA5B, CABLES1, CACNB3, CACNB4, CACYBP, CALCOCO1, CALCOCO2, CALCRL, CALHM2, CAMK1, CAMK2N1, CAMKK1, CAPN2, CAPN5, CAPN8, CAPRIN1, CARD19, CARMIL2, CAT, CATSPER1, CATSPERG, CAV1, CAV2, CAVIN2, CBR3, CBX1, CBX3, CBX4, CBX7, CC2D1A, CCDC102A, CCDC136, CCDC141, CCDC157, CCDC159, CCDC178, CCDC24, CCDC30, CCDC34, CCDC66, CCDC69, CCDC74A, CCDC74B, CCN5, CCNA2, CCNB1, CCNB2, CCNF, CCNO, CCNY, CCPG1, CCSAP, CCT3, CCT6A, CD109, CD177, CD274, CD44, CD47, CD58, CD99L2, CDA, CDC20B, CDC25A, CDC25C, CDC42BPB, CDC42EP2, CDC42EP4, CDC50B, CDCA2, CDCA3, CDCA5, CDCA8, CDH12, CDH2, CDHR2, CDK1, CDK12, CDK5RAP3, CDK6, CDKL2, CDKN1A, CDKN3, CEACAM19, CEBPB, CEMIP, CENPE, CENPF, CENPI, CENPL, CENPW, CEP126, CEP15, CEP295, CEP350, CEP57, CEP63, CEP70, CEP89, CER1, CERCAM, CFAP161, CFAP20DC, CFAP263, CFAP300, CFAP36, CFAP54, CFAP70, CFAP92, CFL2, CGA, CGGBP1, CHAC1, CHCHD10, CHD1L, CHD3, CHD5, CHD9, CHDH, CHGB, CHMP2B, CHN1, CHODL, CHORDC1, CHRDL2, CHST13, CHST3, CHTOP, CIB1, CIBAR1, CIDEC, CIMIP6, CIP2A, CIRBP, CITED4, CKAP2, CKAP5, CKB, CKM, CKS1B, CKS2, CLASP2, CLCN3, CLCN4, CLDN14, CLDN4, CLDN6, CLEC18B, CLIP1, CLIP4, CLMB, CLVS2, CMBL, CMSS1, CMTM3, CMTM6, CMTM8, CMYA5, CNIH3, CNN1, CNNM4, CNOT10, CNTN3, COA6, COASY, COL12A1, COL1A1, COL26A1, COL4A2, COL4A3, COL4A4, COL5A2, COL7A1, COLGALT2, COPZ2, COTL1, COX17, COX5A, COX6C, COXFA4, COXFA4L2, COXFA4L3, CPA4, CPA5, CPAP, CPB2, CPEB4, CPLANE2, CPN1, CPN2, CPSF4L, CPT1A, CRABP1, CRACR2A, CREBL2, CRY2, CSDC2, CSE1L, CSF1, CSGALNACT2, CTBS, CTCF, CTH, CTNNA2, CTNNB1, CTNNBIP1, CTSE, CTSS, CTTNBP2NL, CTXND1, CUX2, CXCL3, CXCL5, CYBRD1, CYP1A1, CYP27C1, CYP2S1, CYTH2, DAG1, DAPK3, DAPP1, DARS2, DBF4, DBR1, DCAF1, DCAF6, DCBLD1, DCDC1, DCUN1D1, DDIAS, DDIT3, DDIT4, DDIT4L, DDR1, DDX43, DDX60L, DEFB1, DENND2A, DENND2C, DENND6A, DENND6B, DEPDC1, DEPTOR, DGKA, DGKH, DGLUCY, DHRS2, DHRS4, DHX29, DHX30, DHX9, DISC1, DKK3, DLAT, DLG3, DLGAP5, DLL3, DNA2, DNAAF1, DNAAF9, DNAH17, DNAH5, DNAH7, DNAI7, DNAJA1, DNAJB9, DNAJC1, DNAJC10, DNAJC12, DNAL1, DNM1, DOC2B, DOCK8, DOK7, DPCD, DPYSL2, DQX1, DRC10, DSG2, DSTN, DTD1, DTL, DUSP18, DUSP22, DUSP5, DUSP9, DXO, DYNC1LI1, DYNC1LI2, DYNC2H1, DYSF, E2F8, EBF4, EBPL, ECE1, ECT2, EDIL3, EEF1AKMT1, EEF2, EEIG1, EFCAB5, EGLN1, EIF1, EIF4EBP1, EIF4EBP2, ELF5, ELOVL2, ELOVL4, ELP4, ELP6, EMB, EML2, EML5, EMP1, EMP3, ENAM, ENDOD1, ENO2, ENSA, EOGT, EPHA3, EPHA7, EPHB2, EPM2AIP1, ERBB2, ERCC6L, ERN1, ESAM, ESCO2, ESPL1, ESRRG, ESYT3, ETS1, ETV1, ETV5, EXO1, EXOSC7, F13B, F2, F2RL1, FAAH2, FABP6, FADS3, FAM114A1, FAM161A, FAM161B, FAM167B, FAM20B, FAM229B, FAM241A, FAM3B, FAM43A, FAM78A, FAM89A, FANCB, FANCD2, FANCM, FBLIM1, FBN3, FBXO17, FBXO2, FBXO44, FBXO5, FCHO1, FDPS, FERMT1, FERMT2, FGD3, FGF1, FGF2, FH, FHAD1, FHIP1A, FHIP2B, FHL2, FHOD1, FIRRM, FLNA, FLVCR1, FLVCR2, FMO1, FNBP4, FOSL1, FOSL2, FOXC1, FOXE1, FOXM1, FOXN2, FOXS1, FRAT2, FREM1, FRMD5, FRMD6, FRMPD1, FRRS1L, FSAF1, FSIP2, FSTL3, FTCDNL1, FUT1, FUT3, FUT8, GAB2, GABARAPL1, GABRB2, GADD45A, GADD45B, GAL3ST2, GALE, GALNT10, GALNT6, GAS2L3, GATA2, GATA4, GBP1, GBP2, GBP3, GCNT3, GDAP1L1, GDF15, GDI1, GDPD3, GFM1, GFOD1, GFPT1, GGH, GGT1, GGTLC2, GHR, GINM1, GINS1, GJA1, GJC3, GLCCI1, GLDC, GLI1, GLIPR1L2, GLP2R, GLRX, GLT1D1, GMIP, GMPS, GNAZ, GNG12, GNL3, GNPAT, GOLGA6L4, GOLGA6L9, GOLGA8A, GOLM1, GON4L, GPAM, GPATCH2, GPC3, GPD1L, GPHRA, GPHRB, GPR137C, GPR157, GPR176, GPRC5A, GPRIN2, GPT2, GPX8, GRAP2, GRB10, GRHL2, GRIK2, GSN, GSTZ1, GTF2E1, GTPBP1, GTPBP2, GTSE1, GUCA1A, GUCA1B, GYG1, H1-0, H2AC11, H2AC20, H2AC21, H2AX, H2AZ2, H2BC11, H2BC12, H2BC15, H2BC18, H2BC21, H2BC5, H3-3A, H3C12, H3C4, HAMP, HAPLN3, HASPIN, HAUS6, HBEGF, HCFC1R1, HDAC11, HDAC5, HDAC6, HDGF, HEATR1, HEBP1, HECW2, HEG1, HERPUD1, HES2, HES7, HEY1, HFM1, HIC2, HIGD1A, HIP1R, HJURP, HJV, HK1, HKDC1, HMGB1, HMGB2, HMGN2, HNRNPA2B1, HNRNPM, HNRNPU, HOXA11, HPX, HRC, HSD11B2, HSD17B12, HSD17B13, HSH2D, HSP90AA1, HSPA13, HSPA8, HSPH1, HTR1D, HTRA1, HYAL2, IARS2, ICA1L, ICAM5, IDS, IER2, IER3, IFFO1, IFI27L2, IFI35, IFIT1, IFIT2, IFIT3, IFIT5, IFT46, IGDCC3, IGF2BP1, IGFBP6, IGFBP7, IGFBPL1, IGSF3, IL11, IL11RA, IL12A, IL15, IL18, IL1RAPL2, IL22RA1, IL23A, IL27RA, ILF2, IMMP1L, INCENP, INO80B, INPP4B, INPP5K, INSL4, INTS3, IP6K1, IP6K2, IPO9, IPPK, IQGAP1, IQGAP3, IRF2BPL, IRF4, IRF7, IRF8, IRX5, ISG15, ISX, ITGA10, ITGA2, ITGA3, ITGA7, ITGB6, ITPR2, ITPR3, ITPRIP, JADE2, JAK1, JAM2, JDP2, JHY, JMY, JOSD1, JRKL, JUNB, KANK3, KBTBD2, KBTBD4, KBTBD7, KBTBD8, KCNF1, KCNH2, KCNIP4, KCNK1, KCNK6, KCNMB3, KCNN4, KCNS1, KCTD16, KCTD17, KCTD3, KCTD6, KDM5B, KDSR, KHDC4, KHDRBS2, KIAA0319, KIAA1143, KIAA1671, KIF11, KIF14, KIF15, KIF17, KIF18A, KIF18B, KIF1A, KIF20A, KIF20B, KIF23, KIF26B, KIF2C, KIF3A, KIF3C, KIF4A, KIF4B, KIF6, KIFC1, KIFC2, KLC4, KLF4, KLHDC7B, KLHL17, KLHL18, KLHL29, KLHL4, KNG1, KNL1, KNSTRN, KPNA2, KPNA7, KRAS, KRT14, KRT16, KRT80, KRT81, KRT83, KRT86, KSR1, KSR2, LACTB2, LAMA4, LAMB1, LAMB3, LAMC1, LAMP3, LARP6, LARS2, LAT2, LBH, LBR, LBX2, LCK, LCN2, LDAF1, LEKR1, LEMD2, LETM2, LFNG, LGALS3, LGALS4, LGALS9, LGI1, LHFPL4, LHFPL5, LHX2, LHX9, LIF, LIMS1, LIN9, LINGO1, LIPA, LIPG, LIPH, LMCD1, LMF2, LMNB1, LNX2, LOC102724197, LONP1, LONRF2, LOX, LOXL2, LPAR2, LPAR5, LPCAT4, LPGAT1, LRFN1, LRIG1, LRP10, LRP11, LRP6, LRRC23, LRRC34, LRRC40, LRRC49, LRRC73, LRRC75A, LRRC75B, LRRFIP2, LRRK2, LRRN1, LRRN3, LSAMP, LSM3, LSM5, LSM6, LTB, LTBP2, LTBP4, LURAP1L, LUZP2, LY6E, LYL1, LZTR1, MAD2L1, MANF, MAP1B, MAP1LC3B, MAP2K6, MAP3K5, MAP3K6, MAP3K7CL, MAP3K8, MARF1, MAST3, MATN2, MBL2, MBNL3, MBOAT1, MCC, MCIDAS, MCM10, MDFI, MDGA2, MDH1B, MED28, MED29, MELK, MELTF, MEP1A, MERTK, METAP2, METTL13, METTL27, MEX3A, MFAP4, MFGE8, MFN2, MFSD12, MGST3, MICAL1, MICAL2, MID2, MIIP, MILR1, MIS18A, MISFA, MISP, MIX23, MKI67, MLH1, MLPH, MMP19, MMP24, MMP7, MND1, MORC4, MORN4, MOV10L1, MPC2, MPHOSPH9, MPP2, MPPE1, MRAS, MRC2, MRGPRF, MRPL11, MRPL16, MRPL3, MRPL57, MRPS14, MSLN, MSN, MSRB3, MTCH2, MTFR2, MTHFD1L, MTHFD2, MTMR11, MTTP, MUTYH, MVP, MYBL2, MYBPC3, MYEF2, MYH10, MYL5, MYL9, MYO1D, MYO5A, MYOF, MYOM3, N4BP3, NAA16, NAA50, NABP1, NADK2, NAGK, NAGS, NAT1, NAT10, NAT8, NAT9, NBL1, NBPF1, NBR1, NCALD, NCAPD3, NCAPG, NCAPG2, NCOA7, NCR3LG1, NDC1, NDC80, NDRG4, NDST3, NEBL, NEIL3, NEK2, NEK4, NELL2, NET1, NEU4, NEURL1, NEURL1B, NEURL3, NFE2L1, NFIC, NFKBID, NHS, NIBAN1, NIBAN2, NICN1, NID1, NIF3L1, NKAIN2, NKD1, NKTR, NKX3-2, NME4, NMI, NMNAT1, NOD1, NOL11, NOL3, NPAS3, NPC1L1, NPDC1, NPHP1, NPR1, NPY1R, NPY4R, NRBP2, NRG1, NRM, NRP2, NSL1, NTN1, NTN4, NTNG1, NTS, NUCB2, NUCKS1, NUDT1, NUDT17, NUDT7, NUDT8, NUDT9, NUF2, NUMBL, NUP133, NUP153, NUP42, NUP50, NUP98, NUPR1, NUSAP1, NXPH4, OAT, OCA2, OCEL1, ODAD4, OIP5, OLFML2A, OLFML2B, OLFML3, OPTN, ORAI2, ORC6, ORM2, OSBPL11, OSCAR, OSMR, OSR2, OTUD5, OTUD7A, OXCT1, OXSR1, OXTR, P2RX4, P3H3, P4HA3, PABPC1L, PACSIN2, PAH, PAK5, PAPSS2, PAQR5, PAQR8, PAQR9, PARD6G, PARL, PARP1, PARP14, PARPBP, PAX6, PAX8, PAXIP1, PBK, PBRM1, PCBP4, PCED1B, PCGF5, PCK2, PCLAF, PCNX2, PCOLCE2, PCSK1N, PCSK4, PDE12, PDE3B, PDE4B, PDE6A, PDHB, PDIA2, PDK2, PDK3, PDLIM7, PDS5B, PDXK, PDZD7, PEAR1, PELI1, PFKP, PGAM2, PGM2L1, PHACTR1, PHC1, PHC2, PHETA1, PHF1, PHGDH, PHLDA3, PIERCE2, PIGC, PIGM, PIGX, PIH1D2, PIK3CD, PIK3R3, PIM1, PIMREG, PIP5K1A, PIP5KL1, PIRT, PITPNC1, PIWIL2, PJA2, PKD1, PKHD1L1, PKIB, PLA2G12B, PLA2G4C, PLAAT4, PLAC8, PLAU, PLAUR, PLB1, PLCB2, PLCD1, PLCD3, PLCXD3, PLD5, PLEKHA2, PLEKHG4, PLEKHG5, PLK1, PLK3, PLPP5, PLPP7, PLXDC2, PLXNA3, PLXNB3, PMEL, PML, PMM1, PNKP, PNMA2, PNMA3, PNN, POC1A, PODXL2, POGZ, POLA2, POLQ, POLR1F, POLR2A, POMT2, POP1, POU2F1, PPARA, PPARGC1A, PPIA, PPIAL4D, PPIAL4G, PPIH, PPM1E, PPM1N, PPP1CB, PPP1R14A, PPP1R15A, PPP1R18, PPP1R1A, PPP2R1B, PPP4R2, PPP6R3, PRC1, PRCC, PRDM8, PRDX1, PRDX6, PRICKLE2, PRKAB1, PRKAR2A, PRKX, PRNP, PROCR, PRPF3, PRPH, PRR16, PRRC2C, PRSS22, PRSS3, PRTG, PRUNE1, PSD2, PSG4, PSG5, PSMA1, PSMD6, PSME1, PSORS1C1, PSPC1, PSPN, PSRC1, PTGDR2, PTGFR, PTGR1, PTPN23, PTPRG, PTPRH, PTTG1, PXDC1, PYCR1, PYGB, QPCT, QRICH1, QSER1, QSOX1, QTRT2, RAB11FIP5, RAB19, RAB20, RAB31, RAB33B, RAB37, RAB3B, RAB4A, RABAC1, RABL3, RACGAP1, RAD51AP1, RAD54L2, RAI14, RALB, RAMP1, RAP1GAP, RAP1GAP2, RAP2B, RARB, RASA3, RASGRP1, RASGRP3, RASSF1, RBBP5, RBCK1, RBM24, RBM4, RBM4B, RBM5, RBM6, RBP4, RBP7, RC3H1, RCAN3, RDH10, REEP5, RETREG1, RETSAT, RFC3, RFLNA, RFT1, RFTN2, RFX5, RFX7, RGCC, RGS14, RGS2, RGS5, RHBG, RHEBL1, RHOA, RHOC, RIDA, RILP, RIMKLA, RIN2, RING1, RIPOR3, RMI1, RND1, RNF113A, RNF145, RNF152, RNF19B, RNF215, RNF41, ROBO1, ROR1, RPA3, RPL24, RPL39L, RPP14, RPS6KA1, RPSA, RRAGD, RRAS, RRM1, RRP15, RSPH3, RSRC1, RSU1, RTN1, RUMY2, RUMY3, RUMY4, RUNX1, RYK, S100A10, S100A11, S100A2, S100A4, S100A6, S100P, SAAL1, SACK1D, SACK1G, SACM1L, SALL1, SALL2, SAT1, SATB2, SAXO4, SCD5, SCEL, SCHIP1, SCML1, SCML2, SCN4B, SCUBE3, SDC1, SDCBP2, SDHC, SEC14L2, SEC22C, SELENOK, SELENOS, SEMA6B, SEMA7A, SENP2, SERINC3, SERPINA10, SERPINA7, SERPINB6, SERPIND1, SERPINE1, SERPINE2, SESN2, SETD2, SETD7, SETDB2, SEZ6L2, SFMBT1, SFN, SFR1, SFT2D2, SFXN3, SGCE, SGCZ, SGIP1, SGK1, SGMS2, SGO1, SGO2, SGPL1, SH2B3, SH3BP2, SH3BP4, SH3BP5, SH3RF2, SHCBP1, SHISAL1, SHMT2, SHQ1, SIM1, SIM2, SIRT6, SIX2, SKA1, SKA2, SKA3, SKAP2, SKP2, SLC16A12, SLC16A4, SLC19A2, SLC1A1, SLC1A4, SLC1A5, SLC22A15, SLC22A25, SLC22A4, SLC22A9, SLC25A12, SLC25A15, SLC25A20, SLC25A41, SLC25A44, SLC26A2, SLC26A5, SLC29A1, SLC29A4, SLC2A1, SLC2A11, SLC30A10, SLC30A4, SLC35F2, SLC35G2, SLC38A1, SLC38A5, SLC3A1, SLC3A2, SLC41A2, SLC43A2, SLC5A11, SLC6A11, SLC6A9, SLC7A11, SLC7A5, SLC8B1, SLFN5, SLITRK6, SLK, SLMAP, SMARCA1, SMARCA2, SMARCC1, SMC2, SMC4, SMIM24, SMLR1, SMOC1, SMOX, SMPDL3B, SMURF1, SNORC, SNRK, SNRPE, SNRPF, SNTG1, SNUPN, SNX10, SNX24, SNX33, SNX4, SOAT1, SOCS3, SORL1, SOSTDC1, SOX13, SP100, SP140L, SP4, SP8, SPAG9, SPARC, SPATA12, SPATA16, SPATA20, SPATA31H1, SPATC1L, SPC24, SPC25, SPCS1, SPDEF, SPDL1, SPEG, SPINT2, SPIRE1, SPMAP2L, SPNS2, SPNS3, SPRING1, SPRTN, SPSB1, SPSB4, SPTBN1, SPTLC2, SPX, SRARP, SRC, SRD5A1, SRGAP1, SRP9, SRRM3, SS18L2, SSR2, SSUH2, ST3GAL6, ST6GALNAC1, ST6GALNAC2, ST6GALNAC3, ST6GALNAC4, STAM2, STAMBPL1, STARD3, STARD5, STC2, STEAP1, STEAP2, STIL, STING1, STIP1, STK10, STK16, STK38L, STN1, STON1-GTF2A1L, STPG1, STT3B, STX10, STX11, STX1A, STX3, STX6, STYK1, SUCLG2, SUGCT, SULT1B1, SULT1E1, SULT2A1, SUV39H2, SVIL, SYN3, SYNE1, SYNE3, SYNGAP1, SYNPO, SYNPO2, SYPL2, SYT10, SYTL1, TACC2, TADA1, TAF1A, TAF5, TAF5L, TAFA4, TAGLN, TAGLN3, TANC2, TAOK3, TAP1, TARBP1, TARDBP, TASOR, TAX1BP3, TBC1D2, TBC1D24, TBC1D2B, TBXA2R, TCAIM, TCAP, TCEANC2, TCN2, TCP11L2, TDP1, TEC, TEP1, TERT, TEX10, TEX14, TFB2M, TFCP2L1, TGFB1I1, TGFBR2, TGIF1, THAP6, THBS2, THBS3, THEM4, THOC3, THOC7, THSD1, TICRR, TIMM17A, TIMP1, TIMP2, TIMP4, TIPARP, TIPE1, TJP3, TLCD2, TLDC2, TLR5, TM4SF1, TM6SF1, TMA7, TMC7, TMC8, TMCC2, TMEM107, TMEM132B, TMEM144, TMEM154, TMEM156, TMEM158, TMEM18, TMEM183A, TMEM243, TMEM267, TMEM268, TMEM40, TMEM51, TMEM54, TMEM63B, TMEM65, TMEM87B, TMEM92, TMF1, TMOD2, TMPO, TMPRSS6, TNF, TNFRSF10B, TNFRSF10C, TNFRSF10D, TNFRSF11A, TNFRSF9, TNFSF11, TNNC1, TNNT1, TOMM20, TOMM70, TOP2A, TOP2B, TOR1AIP2, TP53BP2, TP63, TPCN1, TPD52, TPM1, TPX2, TRAF3IP2, TRAF5, TRAIP, TRAK2, TRAM1, TRHDE, TRIB3, TRIM2, TRIM24, TRIM36, TRIM38, TRIM50, TRIM7, TRIM71, TRMT10C, TRPC3, TRPC4, TRPV2, TSC22D3, TSLIG3C, TSLP, TSPAN1, TSPAN13, TSPAN14, TSPAN5, TSPO, TSPYL1, TTC22, TTC39B, TTL, TTPA, TTYH1, TUB, TUBA4B, TUBB2B, TUBE1, TUSC2, TXK, TXNRD3, TYK2, U2SURP, UBA3, UBALD1, UBAP2L, UBE2C, UBE2G1, UBE2T, UBP1, UBQLN4, UCHL5, UCN2, UFC1, UGT3A1, UMPS, UNC5B, UNKL, UPP1, UQCC5, URB2, USF1, USF3, USH1C, USP12, USP13, USP35, USP4, USP43, USP53, USP54, VDAC3, VDR, VEGFA, VGF, VILL, VLDLR, VRK1, VSIG10L, VSNL1, VWA2, VWA8, VWCE, WARS1, WASHC3, WDCP, WDR13, WDR26, WDR31, WDR48, WDR54, WDR82, WDR83, WHR1, WLS, WNT5B, WNT9B, WWTR1, XIAP, XKRX, XPNPEP1, XPOT, XRCC2, XRRA1, XYLB, YARS1, YIF1B, YIPF3, YIPF5, YOD1, YY1AP1, ZBTB11, ZBTB16, ZBTB25, ZC3H11A, ZCCHC18, ZCCHC2, ZDHHC20, ZDHHC3, ZDHHC8, ZFAND1, ZFHX4, ZFP36, ZFP69B, ZG16, ZG16B, ZIC1, ZIC2, ZIC4, ZNF100, ZNF101, ZNF107, ZNF114, ZNF124, ZNF195, ZNF197, ZNF257, ZNF273, ZNF281, ZNF34, ZNF35, ZNF428, ZNF431, ZNF433, ZNF440, ZNF441, ZNF445, ZNF462, ZNF492, ZNF519, ZNF552, ZNF589, ZNF654, ZNF669, ZNF672, ZNF674, ZNF678, ZNF680, ZNF682, ZNF703, ZNF714, ZNF730, ZNF77, ZNF789, ZNF823, ZNF85, ZNF852, ZNF92, ZNF98, ZPLD1, ZSCAN26, ZXDB
